Paper: PMC3540763
Gene lists read by software from the paper's tables and supplementary files (Rummagene). Names were converted to human gene symbols, whatever the organism studied; row order is not kept.

Column: fphys-03-00478.nxml--HGNC_symbol
Caption: trkC – cyclic AMP response element binding protein (CREB), MafB, NeuroD, and Pax3 (Table **6**)  Transcription factor binding sites for neurotrophin and trk receptor genesAHRFOS; FOSB; JUN; JUNDTFAP2AARARNTATFATF2POU3F2CEBPA, B, D, E, G, ZNR1I3ETS2JUNNR2F1CREB1CREMBHLHE40TCF3TCF3; MYOD1; MYOGESR1ETS1, 2; ETV1, 2, 3, 4, 5, 6, 7FOXJ1FOXO1GATA-3NR3C1HES1HOXA5HOXB8EGR1, 2; ZNF22; ZBTB7BMAFMAFBMAXMEF-2AMEF-2CMYCNEUROD1NFATC2NFATC3NFKB1NKX2-2RESTNR4A2POU2F1POU family of proteinsSTAT1TP53PAX3PAX6PAX8PBX1POU6F1PPARGNR1I2RXRASF1MADH family of proteinsSMAD3SOX1SOX2SP1SRFSRYSOAT1STAT3CNTN2TBPTCF4TFAP2BCCDC6USF1USF2VDR
Genes (60): AHR, AR, ARNT, ATF2, BHLHE40, CCDC6, CNTN2, CREB1, CREM, ESR1, ETS2, FOXJ1, FOXO1, HES1, HOXA5, HOXB8, JUN, MAF, MAFB, MAX, MYC, NEUROD1, NFATC2, NFATC3, NFKB1, NKX2-2, NR1I2, NR1I3, NR2F1, NR3C1, NR4A2, PAX3, PAX6, PAX8, PBX1, POU2F1, POU3F2, POU6F1, PPARG, REST, RXRA, SF1, SMAD3, SOAT1, SOX1, SOX2, SP1, SRF, SRY, STAT1, STAT3, TBP, TCF3, TCF4, TFAP2A, TFAP2B, TP53, USF1, USF2, VDR
